Paper: PMC10988018
Gene lists read by software from the paper's tables and supplementary files (Rummagene). Names were converted to human gene symbols, whatever the organism studied; row order is not kept.

Column: main.nxml-Table_1-Gene
Genes (17): ADH1A, ANXA10, CDH18, CLGN, COL4A5, DIRAS2, EPGN, GRIN3A, HOXB3, ITGB2, LRRN1, LYPD6B, SCN3A, SLC6A15, SLC7A10, SPINK13, SPINK6

Column: main.nxml-Table_2-Gene
Genes (19): COL4A5, CRTAM, DIRAS2, EPGN, IL27RA, ITGB2, LGI1, NPTX1, PLA2G7, PLCH2, PRAME, PRPH2, RTN1, SCN3A, SEMA3E, SLC22A10, SMOC2, SPINK13, SPINK6

Column: main.nxml-Table_3-OA
Genes (10): BUB1, BUB1B, CD4, CENPE, CSF2, GRIN1, IL7R, KIF20A, MKI67, PLK1

Column: main.nxml-Table_3-RA
Genes (10): ADAMTS4, ASCL2, EOMES, GRIN3A, GRM1, HOPX, IL7R, KMT2D, MMP13, PTGS2
